Paper: PMC9441045
Source: Rummagene, which extracts columns of genes from supplementary tables. Genes are given as human symbols even where the study used another organism, and not in the table's order.

Column: 12967_2022_3607_MOESM1_ESM.docx-1-GENE
Caption: a linear accelerator (Varian 600, Varian, USA) at a dose rate of 3.2 Gy/min. circ_00**1**  Additional file 1: Figure S1. The confocal microscopy revealed that HMC3 cells phagocytized exosomes released by U251 and U87 cells. Figure S2. Radiotherapy increased the number of exosomes secreted by glioblastoma multiforme (GBM) cells. A Transmission electron microscopy demonstrated that the secreted exosomes were rounded particles with a double-layer membrane. B The size of these exosomes was approximately 80–100 nm. C Nanoparticle tracking analysis indicated that radiotherapy increased the number of exosomes secreted by U251 and U87 cells. Table S1 All oligonucleotide sequences and Table S2. All primers of RT-PCR
Genes (6): CD163, IL1B, CCL2, CCR2, GAPDH, IL10
